Paper: PMC11740626
Gene lists read by software from the paper's tables and supplementary files (Rummagene). Names were converted to human gene symbols, whatever the organism studied; row order is not kept.

Column: ao4c09353.nxml-Table_1-gene
Genes (17): BCAR3, CIP2A, DDX17, EPB41L2, HTATSF1, KDSR, LGALS1, MBLAC2, MYO18A, PGD, PSAP, RAN, RILPL1, SQSTM1, THOC1, TIMM22, TM9SF2

Column: ao4c09353.nxml-Table_2-gene
Genes (19): ARVCF, ATP11B, CASK, DTNB, FAABTP, FRK, GNAI1, INPP4B, MCOLN1, MYO18A, OGA, PDCD4, PKP2, REEP5, RNFT2, RTN4, SSPN, TSPAN8, UQCC2

Column: ao4c09353_si_001.pdf-0-Gene
Genes (20): ARG2, CFAP251, CKAP2, ECE1, ESPL1, FAM228A, GTSE1, HSPA12A, MAP4, MAP7D2, NES, NRP1, PPM1E, SASS6, SGO2, SLC2A3, SQOR, SYT7, THSD1, TMPRSS11E

Column: ao4c09353_si_001.pdf-1-Gene
Genes (20): ANTXR1, BIN3, CDT1, CELSR1, CRAT, GALT, IFT57, MEX3D, MUC4, MUC5B, PDCD4, PIK3IP1, PTPRB, PYROXD2, RBL2, SCNN1A, SH3GLB2, SSPN, TSPAN8, UPK1B
